Source: Rummagene, which extracts columns of genes from supplementary tables. Genes are given as human symbols even where the study used another organism, and not in the table's order.

Genes (10): C6, C9, C3, C5, C12orf57, C2, C4A, SUPT20H, PLAC8, BBS9
Column: 41467_2023_36004_MOESM9_ESM.xlsx-Sup_Fig_27-Unnamed_0

Paper: PMC9879996
